Paper: PMC11565805 (part 1 of 4)
Gene lists read by software from the paper's tables and supplementary files (Rummagene). Names were converted to human gene symbols, whatever the organism studied; row order is not kept.

Column: media-1.pdf-0-Unnamed_1
Genes (26): POLR2L, CD55, BIN1, APOE, SCIMP, MS4A4A, ZKSCAN1, CD2AP, TP53INP1, AURKA, MLH3, GPR141, ACYP1, ABCA7, APBB3, SPI1, PTK2B, TREM2, NUP88, SPPL2A, MS4A6A, PILRA, RABEP1, ZYX, CNN2, PFDN1

Column: media-1.pdf-1-Unnamed_1
Genes (25): ACYP1, SPI1, RABEP1, ABCA7, CD55, NUP88, TP53INP1, MS4A6A, SCIMP, APOE, POLR2L, ZYX, CNN2, PILRA, SPPL2A, APBB3, BIN1, TREM2, GPR141, AURKA, PTK2B, ZKSCAN1, MS4A4A, MLH3, CD2AP

Column: media-1.pdf-2-SCIMP
Genes (7): TREM2, RABEP1, NUP88, CNN2, AURKA, ABCA7, APOE

Column: media-3.xlsx-DLAM_gene_sets-Unnamed_2
Genes (28): SRGAP2C, RHOB, PRMT2IP, SRGAP2, TMEM119, P2RY13, RGS2, CCR5, MAF, SRGAP2B, CSF1R, CMTM6, GPR34, GLUL, MARCKS, P2RY12, SPARC, LGMN, CD164, SERINC3, SELPLG, CD33, TXNIP, SIGLEC6, SLCO2B1, LPCAT2, CRYBB1, CX3CR1

Column: media-3.xlsx-DLAM_gene_sets-Unnamed_3
Genes (198): SMPDL3A, SDF4, CST7, MDFIC, EGR2, IFNAR2, PKM, GFAP, LSM4, GGH, HSCB, PLEKHM2, PLIN2, PTGER4, SDF2L1, CADM1, TTYH2, APLP2, NEIL2, PAOX, DPP7, NCEH1, APBB2, ROPN1L, CORO1C, SLC2A6, FDPS, GBA1, GPR65, PLBD2, ANTXR2, CD5, GOT1, TP73, PLAUR, GSTM3, NBL1, AMDHD2, GNG12, NDUFA1, ANKH, EGLN3, ECHS1, LRPAP1, RGS16, LPL, ATP6V1A, USP30, DNAJC21, USP12, IRAG2, FAM20C, SPP1, TMEM106A, APOE, DCSTAMP, GSTO1, RPL23, ROMO1, TNNI2, FKBP1B, SERPINE2, MRPL30, YDJC, CHST3, IGF1, RELL1, LY9, AKAP5, UAP1L1, HLA-DOB, TPD52, SULF2, CDK18, MCOLN2, CXCR4, PRDX1, COL9A2, CACNA1A, FUCA1, EFNA5, CITED4, GPNMB, EIF4B, GUSB, GAS7, ACACA, CPQ, ARMC2, MYO5A, SCPEP1, CIB2, TMEM176A, MAGED1, BHLHE40, ST14, FKBP2, METRN, COQ7, ITGAX, FABP5, CSF1, EEF1A1, MPP4, ALKBH2, GGCT, SQLE, IL4I1, TMEM205, CADM4, NMB, AXL, ADAP1, UBXN11, MYO1E, FABP3, BAIAP2L2, MBP, LGI2, HIF1A, TIMP2, SC5D, PLD3, RAP2B, CPEB1, DDRGK1, SIRT2, NAGLU, S100A1, ANXA4, CH25H, BNIP3, TMEM120B, RASSF3, SPEG, PSAT1, EML2, CD84, GAS2L3, CD63, RFTN1, DNASE1L1, CLEC7A, MAMDC2, BRI3BP, APOC2, PROCR, BCAR3, HCST, PSMG4, FUNDC2, SYNGR1, CREG1, NICOL1, PMVK, STX3, PDGFC, PGK1, VAT1, PLAU, GLB1, RAMP1, DNAJB14, RPSA, SDK2, EPHX1, SH3PXD2B, ASPNAT, MIF, TMEM178A, PIN4, CXCL14, CAPG, DDX31, CTSB, CD68, CREB3L2, ARRDC4, GPR162, MGST3, DTNBP1, GYG1, VKORC1, CHST2, TMED3, ADSS1, ANXA5, TMEM9, TECPR1, CD72, TPI1, GAPDH, GNPTG, HPSE, EFEMP2, SLC25A44, CHST10, SIVA1

Column: media-3.xlsx-DLAM_gene_sets-Unnamed_4
Genes (113): CASS4, CX3CR1, MTSS1, KCNIP3, CEBPD, GOLM1, SLC40A1, TGM2, GIMAP6, MYO1G, CALM2, FGD2, SERPINF1, NRM, ARHGAP4, SLC10A1, RPS6KA1, BANK1, LYL1, SLC46A1, GIMAP1, STING1, PLXNB2, TMEM63A, VAV1, ITPR3, ARHGAP22, LTC4S, MARCKS, SLC7A8, TSPAN18, SIPA1, DOK3, LTB, S100A8, LRRC3, ENG, ZFP36L2, GPD1, H4C5, NCAPH, EXOSC2, ABHD15, TMEM119, SLC5A10, SLC2A5, MTUS1, ETV5, FBRSL1, GP9, IVNS1ABP, ABL1, SLC13A3, CCR5, LST1, CRYBB1, PLD4, P2RY12, ELK1, FRMD4A, LIMD2, SERINC3, ACTG1, GARNL3, GLUL, VIPR1, STAB1, ASB2, IL6R, P2RY13, TXNIP, SGSH, TLE3, ABCC3, BIN1, SELPLG, PDE2A, LRBA, S100A9, TUBA1B, EPHA2, CYTH4, PDLIM4, ADGRG1, CMTM6, HCK, MFNG, SLC26A11, NCOA3, KCNK12, CMTM7, CHSY1, RGS2, LRRC25, ZYX, MGAT1, P2RX1, JUN, ICOSLG, SNTA1, ITGA9, ADORA3, CHST7, SLCO4A1, ARID3B, CCDC88B, ADRB2, TMEM44, PRKCA, FAM110A, KCNK6, PTGS1, ALOX5AP

Column: media-3.xlsx-DLAM_gene_sets-Unnamed_5
Genes (178): HLA-B, RPS23, HLA-A, SLC11A1, ATF3, ANXA5, LAIR2, EGR2, C3AR1, EFR3B, CD74, MT1X, SCPEP1, RAMP1, PLAUR, CRIP1, RPS19, FGF13, ACTR3B, RPL19, ARHGAP24, SLC2A6, DNAJB14, HEXA, GAPDH, TTYH2, MIF, SERPINE2, RPS3A, RPL10A, IFITM3, DPP7, HLA-G, PLEKHM2, RPL30, LPL, HLA-C, FABP5, LDHA, LDLR, MT1G, NRP1, PLD3, ANKH, CD72, LY86, BAIAP2L2, TPD52, RPL11, ARHGAP26, CCL4, FGR, MYO5A, FLT1, LOX, ST8SIA6, HLA-E, MT1E, CCL18, CTSB, INF2, IGF1, CD9, EGLN3, CTSE, RPL13, APOE, SLC2A1, ALDOA, CCL3L3, GPI, CTSA, CSTB, TLR2, PKM, ATP6V0D2, LY9, KCNJ2, CSF1, GUSB, ACACA, RPS2, CADM1, LYZ, PLEKHH2, FAM20C, EPHX1, RPL27A, MT1F, HACD2, CCL23, RPS27A, PSAT1, MILR1, CPQ, ACTR3C, CD200R1, CD274, PLEK, DGKZ, LGALS3BP, CH25H, RPS20, SLAMF9, CD63, RAB7B, CHST2, FTH1, FAU, RPL21, P2RX4, IFITM2, RPS16, CD34, CST7, CTSZ, GOT1, GPNMB, MT2A, TYROBP, CTSD, CD200R1L, RPS14, RPL26, AXL, CTSS, CCL3, RPSA, TREM2, TSPO, CYBB, MYO1E, APLP2, HLA-DQB1, RPL23, GPR65, SPP1, CCL4L2, CXCL16, NCEH1, LGALS3, HLA-F, PEA15, CD52, CD83, B2M, CD48, CAPG, NPC2, RPS6, MAMDC2, TRPM1, IFITM1, NPM1, ENO1, RPS24, RTCB, ANXA2, SLC16A3, RPS28, GAS2L3, SOAT1, CLEC7A, ST14, APBB2, CREG1, BHLHE40, RFTN1, SULF2, RPS5, HIF1A, DKK2, TPI1, NDUFA1, ITGAX, GCNT2, LRPAP1, HPSE

Column: media-3.xlsx-DLAM_gene_sets-Unnamed_6
Genes (185): CEACAM1, FCRL1, ITGAM, SRGAP2, SCAMP2, TJP1, ARHGAP27, WASF2, RSRP1, SSH2, LPCAT3, LYN, PGCKA1, GP9, MEF2A, FGD2, SIGLEC6, ABCA9, RHOB, GLUL, PAG1, PRKAB1, TGFBR1, TSPAN18, C1orf162, LPAR6, KLF3, IL16, RPS6KA1, SPARC, CSF1R, SLC1A3, STAB1, ENG, SERPINF1, DOK3, OPHN1, PLOD1, SRGAP2B, MAF, IL6R, FSCN1, PICALM, CALM1, CALM2, SIGLEC7, GPR34, DDX5, CD164, CYTH4, NTPCR, GOLM1, SLCO4A1, SIGLEC9, ADAP2, CALM3, ARHGAP4, FCHSD2, PRMT2IP, TANC2, SIGLEC8, GRAP, P2RY13, ABHD15, RBM39, COL27A1, NUMB, PMEPA1, SERINC3, SLC2A5, SRGAP2C, NAV2, RGS10, CHD9, ADRB2, DAPP1, HERC2, SLC16A6, FRMD4B, PTGS1, ALOX5AP, IL7R, ASB2, SELPLG, SON, DOCK8, CCR5, CRYBB1, DIP2B, FRMD4A, EEIG2, CEACAM6, P2RY12, PRKCA, DOCK4, FAM110A, SIGLEC12, MPI, CEACAM3, COMMD8, AKNA, NFAM1, CMTM6, BIN2, TMEM204, MS4A6A, ZFP69, IVNS1ABP, TXNIP, SALL1, RAB3IL1, BANK1, CSMD3, SNN, SH2B3, LGMN, CLK1, LRRC3, IL10RA, MTCL2, PLD4, SESN1, F11R, CD33, UNC93B1, PLD1, CTTNBP2NL, EPB41L2, ZFHX3, MTUS1, SLC29A3, SEMA4B, TCF7L2, INPP5D, BIN1, SCOC, EEF2K, RTN4RL1, GNA15, SLC7A8, CTC1, CX3CR1, VSIR, SLCO2B1, OLFML3, ENTPD1, PNP, ROGDI, NRIP1, BMP2K, MED12L, CMTM7, MGAT4A, TPST2, CEP68, ABCA1, PDE3B, LPCAT2, MARCKS, GTF2H2C, SUSD3, RGS2, TMEM119, SCAMP5, PLXNA4, TAB2, IFNGR1, PDLIM4, PTAFR, SLC40A1, DUSP7, ADGRG1, SRSF5, INPP4B, MTSS1, DUSP6, ELMO1, MFAP3, ITGA9, CKB, TGM2, DOCK10, GTF2H2, LST1, LRBA

Column: media-3.xlsx-DLAM_gene_sets-Unnamed_7
Genes (35): CST3, ITGAX, GPNMB, MYO5A, MRC1, COLEC12, NPC2, TYROBP, B2M, BCAR3, CD22, CH25H, ATF3, CST7, CD63, SPP1, SDC3, LGALS3, CP, FABP5, TRPM1, ST14, CLIC4, CXCR4, AXL, CD74, RGS16, MS4A7, RUNX3, DCSTAMP, GAS7, APOE, IGF1, EGR2, CLEC7A

Column: media-3.xlsx-DLAM_gene_sets-Unnamed_8
Genes (432): FOS, SLC15A3, EGR3, TLR5, RPS4X, CENPW, SHTN1, SMS, CD58, RPL7A, ATG7, TMEM144, IFNLR1, MAFF, S100A13, NAGK, CEBPA, RPL41, NAB2, ACTG1, MGLL, MTHFR, ANXA5, KCNJ5, TMSB4X, PECAM1, LGALS3, RGS16, GLDN, CD68, SLAMF8, ATG16L2, RTTN, DNASE2, RPS27, RPLP2, SLC47A1, RPL35A, DHRS9, PLAU, SLC43A3, DDIT3, SDS, OPTN, SLC44A2, FTL, RPL14, LY96, LONRF1, RGCC, CD69, RPS3A, LILRA2, RAMP1, RPL26, VAT1, HLA-C, IER2, RAB7B, RRAGD, CPM, RPL36, CHI3L1, ZC2HC1A, CIITA, CD74, AKR1B1, BIRC7, PDLIM7, DUSP1, FXYD6, SMPDL3A, CH25H, PADI2, S100A1, ACP5, TIGD4, CCL4L2, HEG1, ID2, SLC11A1, CABIN1, TMEM140, KCNMA1, SIGLEC1, SGK1, CD9, SLC25A24, RPL3, CA2, MGAT1, RPS14, HSPB1, LITAF, SCIN, NFKB2, TLR2, PAG1, GADD45G, RELB, B3GALNT1, HLA-DRB5, HLA-DQA1, BRI3, SMCO4, SLC31A2, CCL4, AKIRIN2, PTCRA, GNAS, RPS19, FCGR1A, CAPG, SH3BGRL, DTNA, LILRB4, EIF3E, TNNI2, GABARAPL1, GYPC, GGA1, ITGAX, YBX1, RPS7, PTMS, CD37, LYSET, CD36, ADK, PROC, TNFSF13B, MITF, CD81, JUN, ALAS1, RPL30, TGIF1, MS4A6A, SQSTM1, RPS2, ANGPTL6, PLEK, ZYX, APOC2, EIF1, NPM1, RENBP, APOE, MICAL1, RPL23, UAP1L1, EGR2, FGR, MSR1, SDCBP, PTPRG, NBEAL1, LPL, C3AR1, RPS27A, RPS8, ISG15, DBI, SGPP1, ENPP1, PMFBP1, ADGRE5, RACK1, TNFAIP2, ZFP36L1, HLA-DPA1, MPP1, RPS12, RPL12, RPS9, ASAH1, PKDCC, RPS18, FAM20C, TTYH3, ACER3, RPS15A, NUPR1, CITED4, PMAIP1, CDC42EP3, RPL24, RPL32, RPS10, SLC37A2, PLIN2, CD83, LSP1, RASGEF1B, CMTM3, GK, RPL28, TRIM47, PDPN, MX2, ERGIC1, SDCCAG8, JUNB, KLHDC8B, ELL2, MYO1E, CTSD, BTG1, PLEKHF2, PPP1R15A, HEXB, RPL39, CCRL2, HLA-DOA, ARHGAP24, LIPG, B2M, RPL9, CTSB, RPL7, CYSTM1, MS4A7, KLF6, INHBA, OASL, SCPEP1, NIBAN1, USP2, TREM2, SOCS6, CIMAP1B, EVI2B, FCMR, SLC45A3, PHLDA1, AXL, UQCRB, SLC35F2, ARHGAP15, IQGAP2, OLR1, MTHFS, DENND2D, CLEC19A, CXCL16, C1orf54, GSAP, DPYD, CFD, VEGFB, BHLHE40, NAP1L1, S100A11, DIRAS1, RASGRP3, BMF, KCNIP1, HLA-A, EDN1, MFSD2A, ACSL1, EEF1A1, LIPA, RPL10, ITGB2, HSD17B14, RPLP1, ADAMTS17, HLA-DRA, RPS23, ADCY3, HLA-DQB1, SLPI, CALHM2, TGFBR1, CTSZ, AMDHD2, CD48, CYTH1, HLA-DRB1, CALM1, RPL35, PIGR, LY6E, PPARG, LILRA4, TNFSF18, RPL19, FABP5, CHCHD10, OTOA, FTH1, CDKN1A, TYMP, DPEP2, ARID5B, HPCAL1, HLA-DMB, RPS21, RHEB, RPL18, CCL3, FXYD5, KLF10, RPL23A, WIPF3, COPRS, RPS6, RPL11, NENF, CD6, GPX3, IPCEF1, ADGRE2, ANXA2, FKBP5, MPDZ, ATP6V1F, IQGAP1, SNX24, LRRC39, HBEGF, LDHA, HLA-DPB1, PLAUR, RHOBTB2, KCNJ2, TMEM255A, SH3BGRL3, PDGFA, CXCR4, ABCA1, TMEM37, CADM1, PLXDC2, TMX4, TREML1, KLF4, LGALS9, SLC1A3, ADGRD1, RPS28, RPL38, OSM, CCDC88C, NPL, PDE3B, SOAT1, IFI6, SRI, CTSL, PTGER4, TMEM52B, SAMD4A, TMEM154, ZNF385B, IFIT3, RPL17, MID1IP1, OSBPL3, WARS1, HLA-F, LGALS1, FARP1, MFGE8, CD63, RPL15, NPC2, PLPP1, PPIF, HLA-DMA, SDSL, VIM, NACA, OLFM2, NR3C1, ZFP36, MINK1, PCLO, S100A6, PHYH, FAM107B, ACTN1, MGST3, CCL2, RAB42, TWSG1, MAFB, RHOC, RPL36A, RGS12, FOXP1, XYLT1, RNF130, FABP3, APOC1, TNFSF15, RPL34, PRDX1, INF2, UGCG, IL4I1, RPL8, BCL6, CD151, ALDH3B1, RPL31, PFKP, ALCAM, UBE2J1, SPP1, HLA-B, AP1S2, GADD45B, RPL18A, CSTB, ATF3, CYTH3, CD180, HDAC9, EGR1, RPL27A, GPR65, RAP2B, RASSF3, MYOZ1, BCL2A1, TPP1, GPNMB, GAS7, SYT17, PLA2G7

Column: media-3.xlsx-DLAM_gene_sets-Unnamed_9
Genes (376): C12orf75, RTCB, YWHAH, GP9, PRDX2, SCARF1, SON, H3-3A, NSUN5, SLC29A3, XBP1, DUSP6, GAK, NME3, TIAM1, GLIPR1, GPBAR1, VDAC1, GLUL, TNFRSF1A, CYTH4, SMYD3, PAQR8, RBM39, RAB5C, IRAG2, AP1B1, DDOST, RBM19, KCTD5, TMEM39B, GDI2, RB1, ADORA3, TNFSF10, ABCG2, EMID1, PTPRE, SFMBT2, RGS10, SPTLC3, C1QB, DAGLB, ARHGDIB, PYCARD, SUCNR1, TLN2, SAT1, PTAFR, TLE5, PTGS1, ITM2C, SPRED1, CD300A, ARHGAP4, GPR34, SPNS2, CCND1, FSCN1, CKB, SLC3A2, RGS19, P2RY12, SRGAP2B, PGM2, NCKAP1L, ZFP36L2, USP53, PLAT, SPNS3, LY86, DOCK8, TSPAN7, ME2, YWHAE, IL15RA, TM9SF2, NINJ1, ALDH2, MARCKS, SUMO2, JAG1, CD302, SERPINB9, KDELR2, DENND11, TM6SF1, PLVAP, STING1, OSTF1, PPM1K, FCGR3A, SSR1, HHEX, PANK2, CST3, EID1, AOAH, MEST, PLXDC1, PLB1, CSF3R, PPP1R18, ABCC4, PLAAT4, LAPTM5, PPP6R2, GIMAP6, TMX1, UBL3, SLC40A1, MERTK, AAMP, NSL1, CYBB, RHOB, CARD9, GATM, SPCS1, CAPZB, MRI1, ITM2B, LMAN2, ERCC1, CALR, LYL1, SFT2D1, TLE4, LST1, PGCKA1, PLD4, TNFRSF13C, P2RY13, FKBP1A, COTL1, LPAR5, AFF3, NHSL1, DAZAP2, SIGLEC12, PIP5K1B, MAMDC2, BIN2, ABHD11, EBI3, KIF20B, SERPINB6, SELPLG, DEPTOR, MEF2A, NCF1, ADAP2, SLCO2B1, GIMAP1, RNF44, NPC1, UBE2N, POGLUT3, MTUS1, TGFB1, SRGAP1, BIN1, LAMTOR4, UBB, NDRG2, VSIR, DDX5, TSPAN15, KCNK6, GSTM3, ADISSP, NT5C, CEBPB, MDM4, LTC4S, ARL6IP5, FRMD4A, DDX17, FCGRT, PRR5, VCP, OS9, SSBP2, FLOT1, RASAL3, CNPY3, SESN3, STAB1, SELL, TMBIM4, ZNF689, FGL2, CPED1, SSR4, SEMA4D, HNRNPA2B1, PDLIM2, SCP2, SLC4A7, FYB1, CECR2, TECR, CORO1A, ERP29, PDIA6, TESC, PLTP, P3H2, RAB10, IER3, GSTM4, ADGRG5, GIMAP8, VASH1, ITGAM, PIH1D1, HSP90B1, PLEKHG5, HMGB1, DPP4, GAL3ST4, ATM, ABHD3, TAL1, MKNK1, IGF1, TSPYL1, GNA15, C5orf15, ARHGAP9, CSGALNACT1, WASF2, SYT6, KCTD12, SPINT2, PRDX4, SLC12A5, SPECC1, ENG, RAB3IL1, QPRT, APPL2, IFT74, SEC11C, HTRA1, BLNK, MAF, IFI16, RPN2, FOLR2, MRC1, CCDC50, EMB, PCDH12, LPAR6, RBM38, SIGLEC10, TBXAS1, CRYBB1, PPIB, CYBA, MGST2, DHTKD1, AIF1, PRKCA, TLR10, ITPR2, FGD2, PRKCD, OAZ2, TMEM119, PICALM, IL16, PAQR7, CSF1R, MAP4K4, NAIP, MEF2C, CALM2, FPR1, MILR1, NLRP3, WAS, ZNF467, DGKZ, SUSD3, VSIG4, RBMX, ARGLU1, APLP2, H1-0, AGMAT, ALOX5AP, SRGAP2, TPM1, OLFML3, LPXN, ABI3, PRPF38B, DAAM1, STMN1, IL6ST, RGS18, TMED7, CYSLTR1, CD4, PNISR, TMEM50B, ARPC1B, C1QA, DERL3, HSPA5, GIMAP4, ADGRG1, FCHSD2, IDH2, SOCS2, EIF4A3, FES, MNDA, TNFRSF21, ARRB2, FAM133B, RNASE6, ACY3, CMTM7, HCK, REEP4, INPP5D, ANKRD44, FOXN3, HAMP, BRD3, LUC7L3, NISCH, LAMP1, SLC7A8, ARHGAP27, ICA1, C3, PDIA3, FIRRM, SNX18, SLC9A9, STOM, CASP1, WLS, KDM7A, SMAGP, RAB35, C1QC, BRK1, CD33, HNRNPK, PALD1, OAZ1, EZR, SLC15A2, DEF6, SRGAP2C, SLC2A8, KANK2, SELENBP1, NBL1, CIRBP, GPR183, LYVE1, EGFL7, RAC1, TMEM59, TIPE2, SIPA1, CISH, HCST, HSBP1, CX3CR1

Column: media-3.xlsx-DLAM_gene_sets-Unnamed_10
Genes (108): VAT1, CD72, LY9, SERPINB6, GAS2L3, MYO5A, P2RX4, ASPH, ELL2, SPP1, CTSB, ITGAX, CHST11, CACNA1A, NRP1, DKK2, MDFIC, RAP2B, SRXN1, MITF, GNPTAB, CD34, CD83, VPS13C, LAG3, APOE, SYNGR1, RASSF3, CH25H, FBLIM1, ANXA5, MAMDC2, XYLT1, PTGER4, LRGUK, SULF2, SPEG, CSF1, SLC41A2, IGF1, ANXA4, ST14, ACTR3B, GPR162, CD9, HIF1A, GNAS, TYROBP, CAPG, PIANP, CTSZ, CADM1, PLEKHA1, PLEKHH2, APBB2, S1PR1, LGALS3BP, CST7, OSBPL8, SOCS6, CYP4V2, CLEC7A, EGLN3, MMP12, IL1R1, INF2, LYZ, CD200R1L, CHST2, FAM20C, BCAR3, TLR2, PLIN2, ANKH, APOC2, ATP6V0D2, CPD, TTYH2, GPNMB, BHLHE40, PSEN2, RAI14, SERPINE2, NCEH1, CSPG4, LPL, COLEC12, CXCR4, PLAU, CXCL14, FABP5, SYNJ2, CD200R1, ACTR3C, AXL, KCNJ2, GOT1, LOX, CDK18, LGALS3, CD22, CD274, RFTN1, PRR5L, SOAT1, MFSD12, CPEB1, ST8SIA6

Column: media-3.xlsx-DLAM_gene_sets-Unnamed_11
Genes (1013): HDAC9, HGF, CCL4L2, ATOH8, VEGFB, SPATS2L, TULP4, CD82, FAM20C, UBAP2, IFIH1, UNC13B, GNB4, WDR81, MITF, APP, LYPLAL1, CARS1, ACACB, PLEKHG1, RORA, GABRR2, CRTC1, PSAP, DGKG, SEC24D, GCLC, PARP12, SLC9A7, DUSP4, RDX, APOBR, SPON2, HSPB1, CD9, ITGAX, GALNT11, MBP, DENND1B, CSF1, TXNRD1, BIRC7, SASH1, PDE7B, MAPK6, XAF1, USP36, GYPC, UACA, P2RX4, ARHGAP42, NPC2, DYNC1H1, APOC1, MFSD6, SPHK1, NAV1, PMP22, ARFGEF2, ZNF385B, PPARGC1B, SWAP70, DENND2B, PPM1H, CORO2A, BICD1, TPP1, SQSTM1, LONRF3, CCDC93, CTSL, ADARB1, RHEB, PKM, LIMK1, GPR137B, LONRF1, DOCK3, FHAD1, ENPP1, AGAP3, STIM1, CD84, DNAAF9, CEBPA, DNAJC5B, PTPN22, TYMP, LCP2, PTPRA, FCHO2, RTTN, IQGAP2, CREB3L2, CNKSR3, HSD17B14, CDS2, NAALADL2, AQP9, LYST, MSR1, SPP1, TBC1D2, NADK, LILRB3, ATP6V1C1, WDFY1, CYTH3, LILRA6, ATF3, PRKCH, ANXA5, ANXA2, ACP5, GGA1, MYO5A, NHSL1, FMN1, RGS16, CXCL16, TOM1, TDRD9, CDKN1A, PDGFA, SCIMP, BAIAP2L2, MYO9B, ATP6V1A, RAB42, OLR1, CDYL2, GOLIM4, RNF122, NFKB1, HIP1, SESTD1, NR4A3, TP63, SYAP1, ITGA6, SNED1, CADM1, ZC3H12C, IRAK2, SORCS1, ATXN1, PAPSS1, ATP6V0D1, GPI, ABCA1, ALAS1, KLF6, WIPF3, IFI44, WIPI2, ADAM9, NEK6, AFF4, PDGFC, OTOA, RAB7B, CD180, SLC9D1, ANKRD28, NR4A2, ADTRP, SUSD1, FOSL2, UBC, LDLRAD3, FN1, RALGAPA2, SLC25A25, TPCN2, STARD9, ETV5, UPP1, LPP, NOTCH2, CDC42EP3, FARP1, MANBA, SPATA7, PIK3IP1, RAPH1, STX4, MICAL1, CD44, RBM47, ZNF385D, MAP3K9, ITGB2, IL15, SLC7A5, ZNG1B, APOE, STK39, GFPT1, TSNARE1, MYO1D, NIBAN1, SMIM3, DLEU7, ZYX, RNMT, TMEM164, KCNJ2, OTUD1, PTPRG, ADGRE5, ESYT2, GALM, MAP3K20, KIF13A, STAT1, CD6, TREM1, SALL4, NFKBIZ, RNF19A, WDR11, TGIF1, IFNLR1, SCARB2, KLF11, CBL, EPAS1, RANBP2, KLRD1, RND3, FAM135B, SYNE3, CA2, ATG7, ANK2, TTL, HDAC7, NAGLU, SAT1, BACH2, ATP6AP2, VAV2, CHMP4B, CLEC4E, NCK2, CSPG4, VEGFA, SLFN11, VAV3, PDE3B, SMAD3, PARVG, TTYH3, MX1, WARS1, MAN1A1, NRP1, C1orf21, TMEM117, IFIT3, P4HA3, EVA1C, RGCC, PDLIM7, INHBA, CTIF, USP6NL, SNX10, ANKRD11, PPP1R15A, PDXDC1, STX3, LRFN4, MICU1, AMDHD1, TGFBI, PIR, LGALS3, LRRC39, CTSB, ZFYVE16, EMP1, PEPD, CPQ, GPATCH2L, GNA13, DPEP2, FCGR2B, FBXW7, SERINC5, NAV2, DDX60L, PARP4, MAMLD1, SNX9, CYTIP, ID2, MRAS, PPARG, FAM110B, HEXB, EHD4, HPCAL1, IGF1R, ST18, ANKMY1, TMOD1, SH3GLB1, NIN, FNDC3B, PITPNB, SPIDR, SAMSN1, RAPGEF1, TMEM140, RARA, HIVEP1, ABHD2, GAS2L3, HS3ST3A1, NLN, DTNA, BCL2L1, PKDCC, MTHFR, POU3F1, EDN1, IER5L, DOC2A, ARL4C, PDPN, HVCN1, PLD3, DENND2D, LARP1, SWT1, MAN2A2, TMEM120B, WWC3, HELZ2, FBP1, TEX2, TREM2, IGF2R, COL22A1, METRNL, TSHZ3, GALE, PGM1, CD163, IFT122, HIVEP2, NR3C1, ITGAV, PRKAR1B, TMCC1, TIGD4, ABCC6, SDS, NBPF1, SAMD4A, TRIM14, EMILIN2, EPHB1, PLBD2, SDC2, ZCCHC2, SPAG9, CCL3, CLIP4, ITGAD, SLC18B1, SLC16A10, GNA12, LITAF, MTSS1, CD22, PLEKHA2, SH3RF1, APBB2, EEPD1, PLA2G15, SMAD7, HRH1, MFHAS1, SEL1L3, TRAF3, RASA3, ALDH1A2, HSP90AA1, RNF217, JUNB, LRCH1, PLEK2, KCNAB2, KLF7, SH3BGRL, MAFG, CCL4, RASA1, ERN1, VWA8, LIPA, FMNL2, ELF1, DGKH, SIRPA, PLXNA3, TOP6BL, BCAT1, HTR7, SMS, WHAMM, THEMIS2, USP2, SORBS3, IQGAP1, AP1S2, ALDH3B1, ANKRD33B, NSMAF, TRIO, ALDH1L2, PADI2, ADK, SORCS2, LIMD1, LPL, MCTP1, MROH1, SND1, LMNA, TMEM255A, NBEAL2, AP1S3, TTC3, MRTFB, CDK17, GABRB2, PTPDC1, PEBP4, SPG21, RAF1, NAB2, P2RX7, TMEM144, GADD45B, LGI2, RENBP, KCNQ3, PCLO, ADCY3, ADAM17, PMFBP1, PRELID3A, CDCP1, TANC2, ACER3, ARHGAP18, IFNGR2, PLAUR, TGFBR1, PDXK, PDE8A, NPL, ATG16L2, SFXN3, TREML1, CPM, CNPY3, OSBPL8, PLEK, SLC2A9, EGR1, ROR2, TMEM154, MINK1, SLC37A2, OAS2, FRRS1, SLC38A6, IVNS1ABP, MYO1E, CHSY3, CYP27A1, PNPLA7, NRP2, RGS12, TNS1, IFRD1, SLC19A2, NCOA7, ARHGAP10, DAPK1, NFATC1, RXRA, GNG7, FRMD3, CHLSN, ZNF331, ITGA4, GNG12, FLACC1, CYTH1, MTCL1, ABLIM3, CDK6, SLC31A1, SIGLEC1, DYRK4, ATP6V1B2, THOC1, GBE1, SERPINE1, CXCR4, FLNA, GALNTL6, FGR, MAP4K3, CEBPG, SLC47A1, CTNNB1, NEDD4, UBASH3B, SDCBP, FAM50A, SLCO3A1, CLEC19A, MAFB, COPA, CELSR1, STARD13, S100A6, AXL, STX6, SLC46A2, WDR91, WDR37, EMP2, RNF13, ANOS1, PPP1R21, PCGF5, NAGK, MYO10, FSD1L, ENOSF1, ZNF804A, NEU3, SMCR8, RAB27A, GPR157, FBXL5, TIPE3, CAST, PANX1, BTG1, ZFAND5, RFX2, UBR4, PRKAR1A, TNFSF15, IRAK1, BIN3, LILRA4, ATP10D, MATK, PATL1, MX2, GLDN, IKZF3, CACNA1A, SOAT1, PLEKHA1, ARAP1, MYO9A, RAB1A, FRMD4B, ASAP1, GADD45G, ITGB1, ARHGAP17, PLXNA1, AKR1B1, CD58, BCL2, FKBP15, AR, SGK3, EIF2AK2, FAM81A, BHLHE40, S100A10, NAA16, FNDC3A, NAP1L1, PTK2B, PLIN2, ELL2, TMEM51, PLEKHA5, ASAH1, PGD, PLA2G7, LRRK1, UBXN2B, SYTL3, SLC11A2, GPD2, NUP210, SLC1A3, RABEP1, LGALS1, EFR3A, SLC23A2, PPIF, FOXP1, FOS, CH25H, LGMN, ME3, NSMCE2, TRIM47, SNTB1, CHID1, AGAP1, ERGIC1, DIAPH1, CLEC5A, MFSD2A, OLFM2, SNTB2, EML6, TSPAN4, C2CD3, NLK, VIM, SH3BP5, PRR5L, FGD6, DAB2, RAP2B, RNF130, SLC17A5, CD28, YWHAZ, FLT1, AMDHD2, RSU1, IPCEF1, NLRP12, BMPR2, ANKRD36C, MCL1, DHDDS, ADAMTS2, EGR3, XYLB, ENAH, ZDHHC18, TPRG1, NUAK1, TEAD1, ADGRD1, STK40, EHBP1L1, TOLLIP, STEAP1B, A2M, NIBAN2, UAP1L1, PLXDC2, SGCG, LRRC75A, FCMR, ASTN2, OXSR1, DBI, FERMT3, BCL2A1, TUBB6, SLC36A1, CCDC57, CRTC3, IQSEC1, PLEC, FTH1, ALPK3, UBE2J1, SGK1, SHOX2, OAS3, KLHDC8B, PCSK5, SMCO4, NFE2L2, SLC22A15, NTRK3, NFIL3, TEC, SRGN, FTL, TRPM7, RRAGD, RASGEF1B, RHOBTB2, INF2, IL4I1, NCAM1, RHOB, SIPA1L1, AMZ1, LTBP2, EGR2, ERCC6, SLC7A1, MGAT1, RALGDS, ABCC5, HS2ST1, SNX8, PC, GSR, SLC25A24, CNGA1, HM13, BLVRB, XYLT1, DMXL2, PFKL, RGS2, ABCA5, ADAMDEC1, SPIRE1, SLC17A9, ACOT11, USP4, RUSC2, PLA2G4C, JARID2, VPS8, MORC1, USF3, PDE4DIP, ST3GAL1, SLC3A2, UBA6, TGFB2, MICAL2, TPD52L2, CTDSP1, GPRIN3, RAMP1, MGLL, GCNT1, NR4A1, C5AR1, MAPKAP1, SLC15A3, TIMP2, MELTF, TRHDE, CCDC88A, PFKP, GABARAPL1, PEAK1, HEG1, AVPI1, MLPH, PLAU, IFI44L, TAMALIN, ANKRD10, GTF2IRD1, AGPAT4, UBE2R2, TWSG1, MAPK10, MALT1, SNX24, PTGER4, NCF2, BMF, AREG, ME1, CCDC91, RSRP1, ARFIP1, ARL8B, SLC25A13, SLC11A1, CORO1C, PARVB, CHI3L1, CAMKK1, SOCS6, VAT1, PADI1, ITGA3, DHRS9, DUSP10, SANBR, ACTN1, MPP1, PRKX, SYT17, PER1, ITSN1, PXDC1, SULT1C2, UST, ARPC2, HSPA9, CYSTM1, STK10, SULF2, AAK1, TTC7B, PPFIA1, ZFYVE26, RILPL2, AP2A2, CPNE8, DPYSL3, ATP1B3, KLHL6, JOSD1, TNFSF18, TFRC, ZFP36, MAP2, RTN4, VPS41, KCNJ5, ALCAM, ZSCAN5A, GAS7, PLA2G2C, DTX1, MAPK13, PPP1R14C, TNFAIP2, DCSTAMP, GALNT1, ATP9A, CUEDC1, SDK1, NEDD9, DUSP1, INPP5A, NDUFAF2, DLGAP4, SNX30, FGD5, STXBP1, GPNMB, PGBD5, MSRA, CHSY1, COLEC12, HTRA4, DPYD, ZBTB46, GPX3, DGKI, CRACD, SH3PXD2A, MAP4, BID, RTN3, CSGALNACT2, PLEKHM2, SCPEP1, DNAH14, CPEB1, GNAS, FABP5, IL6R, PTPN12, LPCAT1, FGGY, PLXNC1, CFDP1, NAMPT, LIPG, CREG1, VAC14, PML, MFSD1, HERPUD1, ABCC3, ARID5B, RASSF3, RGS1, MCOLN1, MDFIC, AZI2, PDE4B, ZNF618, ANKRD12, HBEGF, AHNAK, VPS26A, MGST3, CD83, HAGHL, UGCG, TSPAN32, YBX1, PI4K2A, KCNE1, PSTPIP1, MAEA, ZNF438, ZHX2, FAM107B, PLXND1, MBD4, TBK1, KIFC3, SLC41A2, ITGAL, MLLT10, PDGFB, SLC15A4, FAM20A, PIGR, CR1, ANKRD6, GNS, DCLK2, HIF1A, PYGL, LCORL, TPCN1, NFKBID, DOP1B, AGO3, CBFA2T2, LRP1, CLMN, HLCS, LIMS1, GSAP, ZPLD1, PPM1L, PAG1, CDK14, MAP2K3, PDLIM5, ZNF532, IFI6, OSM, LGALS9, CLCN6, OPTN, JUN, FLVCR2, IQCK, AGO2, NFX1, FABP3, WDR1, RHOQ, SLC25A43, NECAB2, ATP6V0A1, MAP3K2, ADGRE2, SCIN, C1orf54, NCEH1, ACSL1, TOP3A, SGPP1, LTA4H, SLC44A2, GRAMD4, DHX34, PIK3R5, STX18, GFOD1, MACROH2A1, ANKH, ZC2HC1A, CUX1, WBP1L, TNFRSF14, GK, DENND4C, TALDO1, RASL10A, C3orf62, ATP6AP1, FPR3, BCL6, KCNMA1, RRN3, CD276, CAPG, ATP1B1, CYP19A1, PRKCE, AGO1, FNIP2, CERT1, PTCRA, ARHGEF10L, MACC1, REV3L, NUPR1, LSP1, BASP1

Column: media-3.xlsx-DLAM_gene_sets-Unnamed_12
Genes (926): MAP3K14, PPA1, UBE2E1, ABCG2, ARHGAP32, TMEM156, TAPT1, NINJ1, RIPOR2, PPM1F, SPNS2, TP53INP1, PLAC8, SLCO2B1, PAK1, RASAL3, VASH1, TATDN3, EPC1, MAP3K3, DAGLB, MXD4, RIC1, TVP23A, TAB2, NKD1, TET2, ARHGEF3, ANKRD44, NAV3, UBL3, KCNK6, ARHGDIB, RASSF8, ADGRG5, IRAK3, CCND1, NBR1, GALNT10, KPNA6, CPNE5, CAPZB, TRAF3IP3, COPG2, DNASE1, TPM1, PLXNA2, RASGEF1C, ZFHX3, CST3, RECK, BIN1, GARNL3, PRCP, PIK3R6, IL4R, RHOH, CXADR, SOX4, XXYLT1, PROCR, LY86, TNFRSF1A, IL1RAP, MBNL3, SLC7A6, ARID3B, KCTD5, GPR34, HK2, TNFRSF13C, PID1, SELPLG, ZNF718, TMT1A, CLSTN1, EEIG2, LAP3, LTBP3, ZNF439, PACS2, DENND4A, DLG2, GIMAP6, LRIG1, CARD8, CNTRL, CIITA, ACP3, SLC49A4, TERF2IP, RGS18, YTHDC2, TBC1D4, YLPM1, BATF3, SPAG6, CLPB, TNRC18, IDH2, MCCC1, KIF26B, CASP1, CDH23, NEB, MKNK1, SALL1, HAVCR1, FADS2, LRP8, RAB32, SRGAP1, ATP2A3, TBC1D1, SIPA1L3, SMARCA1, PSTPIP2, GIMAP2, ATG10, PLXDC1, PIK3C2B, IMPA2, TMEM163, PELI2, IFI16, SUSD3, MIS18BP1, HSPBAP1, CHD9, RNF44, ADCY7, WLS, KDM7A, ATM, KCNMB1, SLC38A12, MYO15B, MAF, TBC1D2B, WDFY3, PMEPA1, POC1B, BCAS3, SRC, ZNRF1, RPS6KA5, TANC1, IRS2, UBE2E2, STING1, RPS6KA4, EPB41L3, CCDC50, PLCG2, DAP, HRH2, PTPRC, USP53, COTL1, ZNF846, ZMAT3, SPOPL, GTF2I, IREB2, GPATCH11, GPD1L, TIAM2, P2RY12, TBC1D9, ZNF608, SUFU, INPP5D, TUBGCP4, HSCB, PCED1B, KANK2, CCDC136, SETBP1, LHFPL2, RPS6KA1, CREBBP, KLHL18, LPAR6, TBL1XR1, EBI3, JAG2, TM6SF1, EIF4G3, ICA1, FOXN3, ARHGEF1, ZNF862, TBC1D14, MACROD2, GLIPR1, ALOX5, TNFRSF25, HIPK2, ZNF217, RFC3, PXN, CYBRD1, BDH1, PLCL1, OGFRL1, MTCL2, RASSF2, SIRAL2, DOP1A, OSBPL6, ZDHHC19, YAF2, ARHGAP15, USF2, ABHD3, MYO7A, SRGAP2, NFIA, PDE9A, RABEP2, SCRN1, FFAR4, PICALM, MT-CO1, PCBP3, EXPH5, FIRRM, EAF2, ADAM28, KIF3C, ST8SIA4, ANKS1A, PLCL2, ARL15, ANKRD16, SEMA6D, PRPF38B, PRTFDC1, CDIN1, TTC7A, GNAI1, CCDC146, PLA2G4A, ARHGAP12, TSPAN33, WNT5B, NCKAP1L, SDCCAG8, ZNF710, DIPK2A, PPM1B, CDK19, WDFY2, GCA, TMOD2, NFATC2, SNX18, HACD4, CHPT1, GRIK5, PRKCA, IRF2, KCNQ1, PHACTR1, RBMX, AKAP13, CC2D2B, ABR, NEK10, PHC2, ZNF780B, ITGB5, ZNF721, NDE1, PIK3AP1, FANCA, RYR1, GAB2, TCF4, SVBP, JAZF1, INTS10, ADGRB3, CYRIA, SPECC1, HAMP, GPR137C, FGD3, BANK1, SYT6, NRIP1, CYBA, YPEL2, VAV1, MVB12B, MCC, APBA2, GLS, CD244, SESN3, ARHGAP27, GHRL, ZFP36L1, EML1, R3HDM1, MS4A6A, SIPA1, SRGAP3, CUL1, TBC1D22A, ZNF562, BHLHE41, NLRC4, LPCAT2, DENND3, IL16, RNF150, DHTKD1, ANKRD55, IKBKB, SPTLC3, ZSCAN9, ELAVL4, SULT1A1, WWC2, CTTNBP2, MLXIP, OLFML2B, MAP4K4, CHD7, XBP1, OXR1, STK17A, SNX13, C19orf38, ALOX5AP, GRAMD1A, DIP2B, WNT2B, SEMA4D, CCDC102B, AIF1, MYO18A, SNX20, C3orf70, EVL, ITM2B, CMIP, LTC4S, DSE, NDUFAF6, GOLGB1, ELK3, POLA2, NEDD4L, ATP11C, AFF1, GPR132, SLC39A10, GNG2, FAM168A, TRAK1, P2RY6, WDFY4, GIMAP8, ZSCAN29, CYSLTR1, VOPP1, MKLN1, PPM1K, FLI1, METTL21A, PRAM1, BAZ2B, KHDRBS2, SCLT1, CTTNBP2NL, SSBP3, CX3CR1, AMPD3, SMAD6, LYL1, TAL1, P3H2, FBXO11, TTC28, KCTD12, MOB1B, DCAF6, NASP, ARHGAP24, APBB1IP, SKI, MRC1, TMEM39B, ZNF148, NXN, ROBO4, TFDP2, TNRC6C, SIGLEC10, AOAH, SENP7, ZNRF2, MAN2A1, GIMAP4, RAPGEF4, PNISR, ZNF641, STK24, LPAR1, SRGAP2C, IL13RA1, ZBTB20, PHF3, CASS4, SRBD1, TET3, ZEB1, TNRC6B, RAC1, RBMS2, SLC15A2, CEACAM21, AKNA, CD40, DAB2IP, RGS19, PCNX1, SSPN, STAMBPL1, PTPN18, ITGA9, LDLRAD4, GALNT2, LUZP1, MED12L, MDM4, FASTKD1, EMID1, CPEB3, HPSE, ARID2, ATP8B1, PTEN, WASF2, PLAGL1, TMEM106A, MEST, IL15RA, NECTIN3, ESRRB, DNAJC10, FYB1, FHIP1A, EXOSC2, TIAM1, PLB1, ZNF362, SP140, BBX, MAML3, ZFYVE9, PGCKA1, TSPAN5, TNFSF10, SLC37A1, KAT6A, WNT5A, BOD1L1, SF3B1, C3, IRAG2, ATRX, ZNF689, PROS1, ALG13, SP100, MPZL1, CCM2, MAP3K8, TLN2, MRC2, SLC25A37, AFF3, ERO1B, ST6GAL1, SIPA1L2, ANKRD22, HEATR5B, MCF2L, FAM227B, TMCC3, ARHGAP21, GPR160, RUNX1, MCM5, SH2B3, MACF1, PER3, NEXMIF, SELL, SIGLEC12, RERE, POU2F2, PTPRE, USP32, SLC38A9, SFMBT2, TTYH2, ADISSP, MRO, ZNF791, SH3KBP1, NIPBL, MAP2K1, STOM, ZMYND11, LDLR, AASS, NAIP, MBD5, PON2, PDE4D, CD86, YPEL3, PALD1, SRGAP2B, SEMA6B, RIN3, MGAT4A, RPS6KA3, PTK2, ME2, RNF125, LMO1, TRIM36, LPAR5, PLD4, RFTN1, CASP10, ABTB3, PIP4K2A, MTUS1, TNFRSF21, ATF7IP, DOCK4, CMTM7, ZNF197, GALNT7, DISP1, RBM41, PRDM11, FGD2, ELMO1, LYVE1, MPPE1, SMAP2, MTURN, IL1B, TLR10, PAQR7, C1QB, NDRG3, TMEM71, SIRPB2, AIDA, FRMD4A, IGF1, SLC40A1, INSC, SLC29A3, ITPR2, PPCDC, FAM177B, CTNND1, ACSM5, RPS24, FAM117B, CD300A, STAU2, CACNA1D, IKZF2, PIEZO1, B3GNT5, STIM2, ZNF276, CLIP2, SUSD6, SLC4A7, ARHGEF6, TWIST2, BATF, PLEKHG5, AMOT, EFCAB11, MAX, CD14, CD274, FAM13A, DYSF, CRADD, CHD1, CACNB4, NCOA5, TESC, ARHGAP4, MT-CYB, FES, ABI3, RASSF4, ADAMTSL2, ACTA2, AZIN2, RAB39A, SLC2A5, FKBP5, IL6ST, PDE7A, MRPL3, PLAT, ITGAM, NLRP3, ARGLU1, SREBF2, ICE2, DEF6, MCM3AP, KIF20B, CSGALNACT1, CMKLR1, KIRREL3, SEMA4C, DIP2A, BCO2, ST6GALNAC3, ERCC1, RNF145, KLF12, OSBPL11, SERPINB9, SPNS3, TGFA, TRANK1, ZNF467, TMEM236, RGS10, DIAPH2, HDAC8, PRKD3, WDR70, CCNH, PCNX2, EPB41, USP24, RPN2, LPXN, PIK3CD, SH3RF3, CMTR2, PGM5, KIF16B, GOLPH3, NPC1, PIP5K1B, GAK, NLRP1, RAB3IL1, ARRDC5, GMIP, WWOX, HELB, C20orf96, NSL1, CCDC7, MYCBP2, APMAP, PFKFB3, TLR1, HAAO, BLNK, CSF1R, ACSS2, IVD, APPL2, HIVEP3, RFX3, MYO1F, MPHOSPH9, DUSP6, NCOR2, RASGRP2, ARRB1, CHD3, PTAFR, RNASE6, DAAM1, EPB41L2, RFC2, TGFB1, ADGRG6, ERCC3, METTL9, LST1, GATM, QPRT, TMIGD3, AGTPBP1, BACH1, PLEKHO1, CPED1, DOCK8, CA8, KSR1, TMSB10, TNFRSF11A, MMS22L, QKI, TLE4, TMLHE, PKN2, PPARD, FGL2, PELI1, TMEM170B, BRD3, PTGS1, CTSC, IL17RA, HCLS1, FSCN1, DENND11, FOXP2, SLC9A9, SOX12, ARHGAP22, SLC35F3, ATF6, MS4A4E, CCND3, TPK1, CCDC102A, ADGRG1, TNFRSF10B, EXT1, P2RY14, SLC4A8, SLC43A2, PARM1, WASHC1, ZDHHC14, KHDRBS3, NUDT14, KLHL2, TMEM119, NBEA, ATG4C, MLKL, AFG2A, MLLT6, ZFP36L2, MAMDC2, FCGR3A, FILIP1L, IRF8, POLN, MMP28, PRMT2, FMNL3, ADRB1, RCSD1, RUNX2, SLC22A23, ZNF490, C1QA, ZNF609, RNF216, P2RY13, MIA2, ETV6, ZSWIM6, S100Z, SLC8A1, XKR6, MRPL42, SSBP2, GRK5, FCHSD2, CD4, MLXIPL, KIAA0825, MARCKS, IKZF1, PITPNM2, CD93, ULK2, SENP6, RALGPS2, CHST11, PPP6R2, NCF1, DNAJC13, LMO7, ZBED5, VIPR1, TSGA10, ATP8B4, ATP2C1, NPY1R, CYRIB, IER3, NFATC3, PPP1R18, DEPTOR, SCNM1, EED, MFF, AIG1, SPIN1, C1RL, MCF2L2, CAMK2D, N4BP2, FNBP1L, CSF3R, PRKCD, TMEM175, PIGX, SPRED1, MOCOS, PACS1, SMARCA2, MEF2C, SSH2, MEF2A, CDC42SE2, SCARF1, KCNIP1, PLCB2, ZNF280D, MAP2K6, CDYL, TBXAS1, N4BP2L1, ITGA5, ACY3, ABCC4, PAOX, IL18, PPP3CA, RAB11FIP2, TBC1D5, MT-ND2, GGT7, TRIM38, C1GALT1, PCDH12, TNFRSF10D, ARID3A, MBNL1, CEP170, MTERF1, TRIM22, AIM2, RAP1GAP2, DCLRE1C, L3MBTL3, CTBP2, CARD9, ERAP2, PRRC2B, CD2AP, BTBD7, SETD2, PDCD1LG2, PUM1, GPAT3, C12orf75, CBFA2T3, BIN2, DGKA, UBE3D, SPATA18, FADS1, USP15, SLC12A9, FOXO1, JAK3, C17orf67, TOP1, CLCN5, MAST3, HCK, PTPN14, WBP2NL, MNDA, SYK, SKP2, IGSF10, COL18A1, ZNF124, PRR11, ARID1A, RBM19, ARL5A, ZNF652, APCDD1, EMB, HLA-DMB, TMEM176B, MCF2, SUZ12, SGMS1, RNF41, SETX, SPATA6, CD74, STON2, CRLF3, CCND2, RGP1, PREX1, SORL1, RHBDF2, TAF15, VSIR

Column: media-3.xlsx-DLAM_gene_sets-Unnamed_13
Genes (160): GNB4, GGA1, TIGD4, FARP1, RASGRP3, ELL2, SMAD3, HPCAL1, KCNJ5, FTH1, RAMP1, ACSL1, PPM1H, RHEB, ZNF804A, FRMD4B, CD58, HIVEP1, STARD13, CHSY1, EIF1, TREM2, NIBAN1, ADAMTS17, DSCAM, DENND4C, ARHGEF10L, IFNLR1, SPIRE1, CYTH1, CHSY3, IQGAP1, LIPA, EEPD1, ITGAL, SUSD1, PRKCH, SCIN, ATG7, RASSF3, BCL6, P2RX4, WIPF3, NCK2, DTNA, APOE, ALCAM, GAS7, OPRM1, ADK, KLF6, NAP1L1, PRKCE, CPM, PTCRA, TYMP, GLDN, PADI2, FAM20C, TMEM144, RTTN, SLC11A1, PLA2G7, WARS1, DPYD, UST, MAP4, ASAH1, PARVG, ITGAX, PFKP, MORC1, CD63, TMEM51, LRRC39, LIMS1, MSR1, UBE2J1, S100A11, RGCC, CACNA1A, ADARB1, TWSG1, DENND2B, KCNJ2, CYTH3, SPP1, ENPP1, TXNRD1, FAM107B, PPARG, NPL, ARID5B, FNDC3B, ADAM17, APOC1, SLC11A2, LITAF, MAP4K3, RNF19A, GUCY1A1, TTYH3, CDK6, LPL, NLK, TPRG1, DOP1B, ACER3, MITF, CLN8, TMEM117, LGALS9, GPX1, PDPN, SNX24, RASGEF1B, TMEM154, MGLL, HEG1, XYLT1, CD9, SLC25A25, MINK1, ITGAV, BCL2, SAMD4A, ZC3H12C, SGPP1, FLT1, UGCG, MYO1E, CD226, ATP6V0A1, DGKH, CORO1C, ASAP1, DHRS9, GPD2, ALAS1, CADM1, DLGAP4, NFX1, SQSTM1, FCGR1A, IFI30, FNIP2, VEGFB, MAFB, CD84, CD83, GYPC, GALNT1, ERGIC1, CTSD, GPNMB, TGFBR1, PDGFA, PCLO, OLR1, PTPRG
